Paper: PMC9089874
Source: Rummagene, which extracts columns of genes from supplementary tables. Genes are given as human symbols even where the study used another organism, and not in the table's order.

Column: pone.0268321.s003.xlsx-Sheet1-Unnamed_11
Caption: the same family. A summary of the filtered variants is presented in S2 and **S3**  Information of filtered variants in this study.(XLSX)  Click here for additional data file
Genes (475): ABCA1, ABCA2, ABCB4, ABCC5, ABCG4, ACSBG1, ADAMTS20, AEBP1, AGAP2, AHCYL2, AKAP6, AKT1, ALK, ALKBH8, ANK1, ANK2, ANK3, ANKHD1, ANKRD13B, ANKRD27, AP1G1, AP2A2, APBB1IP, APC2, ARHGAP23, ARHGAP26, ARHGAP28, ARHGAP39, ARHGAP44, ARID1B, ARNT2, ASCC3, ASXL1, ASXL3, ATG2A, ATP11A, ATP2B3, ATP9B, ATRN, ATRNL1, BACE2, BAZ2B, BCKDHA, BCR, BEAN1, BLTP2, BRF1, BSN, C10orf67, C2orf81, C6orf52, CACNA1E, CACNA1G, CACNA1I, CACNB1, CADPS2, CAMK2G, CAMSAP1, CAMTA2, CAPN10, CAPN3, CAPN7, CAPRIN2, CARD10, CBX2, CCAR2, CCNF, CCNT2, CDH11, CDHR4, CDKN1C, CELSR1, CELSR3, CER1, CFAP96, CHN2, CHRNA4, CHST7, CIT, CLASRP, CLIP4, CLMB, CMIP, CNKSR3, CNOT1, CNTN6, COL1A1, COL4A1, COPZ2, CPD, CPEB4, CPS1, CRB1, CRTC1, CRY1, CSMD1, CSMD3, CSNK1G3, CSRNP3, CTNNA2, CTNND2, CTSD, CYTH3, DAAM1, DACH1, DACT2, DAG1, DCTN4, DDHD1, DENND1A, DENND5A, DIAPH1, DICER1, DLGAP1, DNAAF9, DNAH6, DNAJC14, DNHD1, DOCK1, DOCK9, DPP6, DSC2, DUSP10, DZIP1, EDEM3, EFCC1, EFTUD2, EIF4G3, EIF5B, ELL2, EML2, ENO1, ENPP1, EPC2, EPHA7, ERBB4, EXOC4, FAM13A, FAM171A1, FAM174C, FAM20C, FAM47E, FANCI, FBRS, FBRSL1, FBXL17, FBXO22, FBXO38, FHOD3, FLII, FMNL2, FMNL3, FN1, FNIP1, FNTA, FOXC1, FOXP2, FRY, FUS, FXR1, FZR1, GABRA1, GAD2, GALNTL6, GAPVD1, GATAD2A, GBF1, GET4, GFRA4, GNB2, GNE, GREB1L, GRM2, GRM8, GRSF1, GTF2A1, GUSB, GZF1, HDAC7, HDC, HEATR5A, HELZ, HIC1, HK1, HMGXB3, HOMER1, HOOK1, HSD11B1, HSDL1, HSP90AA1, HTT, IFI6, INPP5F, INSR, INTS1, INTS4, IPO8, ITPR1, ITPR2, JAKMIP1, JAKMIP2, JARID2, JMJD1C, KAT2A, KAT6A, KCNH7, KCNQ1, KDM4B, KDM5A, KEAP1, KIAA1217, KIF13B, KLHL17, KLHL18, KLHL29, KMT2A, KMT2C, L3MBTL3, LARP1, LARS1, LATS1, LEKR1, LIMK1, LIMK2, LLGL1, LMBR1, LOXHD1, LPIN2, LRBA, LRIF1, LRP1B, LRP5, LRRK1, LRRK2, LYST, MAN2A1, MAOB, MAP1B, MAPK8IP2, MAPK8IP3, MARVELD3, MAST4, MAU2, MBD1, MBD5, MCHR1, MCM4, MDN1, MED12, MESP1, MET, MFN1, MGAT5, MON1A, MON2, MOV10, MOV10L1, MROH8, MSH6, MTMR9, MYH10, MYH3, MYO15A, MYO16, MYO1B, MYT1L, NAA15, NACC2, NCOA2, NCOR2, NDST1, NEURL4, NF2, NFATC3, NFKB1, NFKBIE, NHSL1, NNT, NPHP3, NPR2, NRXN1, NUP188, NUP205, OPLAH, OSBPL11, PACS2, PARD3, PARP14, PC, PCBP4, PCDH1, PCDHGC3, PCF11, PCLO, PDIA6, PDS5B, PDZRN3, PEAK1, PFKFB4, PHF20, PHF23, PHF3, PHGDH, PHLPP1, PIEZO1, PIK3C2B, PIK3CD, PIP4K2A, PKNOX2, PLEKHA7, PLEKHD1, PLVAP, PLXNA4, PLXNB1, PNCK, POLD1, POLD2, PPP1R9B, PRDM16, PRKCQ, PRRC2C, PRRT4, PSPN, PTCH2, PTK7, PTPRB, PTPRM, PUM2, QSOX2, RAPGEF1, RAPGEF4, RARA, RBM12, RBM20, RBM33, RECQL4, RELA, REN, RET, REV1, REV3L, RFWD3, RFX4, RGS9BP, RIBC2, RILP, RIMS1, RNF123, RNF213, ROCK2, RPS6KA2, RPS6KC1, RTTN, RUFY1, RYR1, RYR2, RYR3, SACS, SARM1, SBNO2, SCN1A, SDK1, SEC24C, SECISBP2L, SEMA4F, SEPTIN10, SETBP1, SH3KBP1, SHANK1, SHC1, SIGLEC1, SIRT1, SKI, SLC12A4, SLC25A14, SLC35F4, SLC4A5, SLC9A8, SLITRK3, SMARCA1, SMCHD1, SMIM17, SNED1, SOD3, SORBS2, SPAG9, SPTBN1, SRRM2, SRRT, SS18L1, SSC5D, STAB1, STAM2, STARD9, STIM2, SUCO, SYNE1, SYNJ2, TARS2, TBC1D9, TCF12, TECTA, TENM2, TFAP2D, THBS3, TJP1, TLCD2, TLN1, TMEM129, TMEM131, TMEM132B, TMEM178B, TMEM232, TMEM235, TMEM245, TMTC4, TNKS, TNKS2, TNRC18, TNXB, TPBGL, TPRN, TRAF7, TREX1, TRIM33, TRIM56, TRPC4AP, TSPYL5, TTBK1, TTC17, TTC28, TUSC1, UBE4A, UBE4B, UBQLN1, UNC13A, USP19, USP33, VAV2, VPS13A, VPS13D, VPS18, VPS26B, VSX1, VWA5B1, VWDE, WDR33, WDR6, WNK2, WNT7B, WWP2, YDJC, YLPM1, ZBED6, ZBTB47, ZC3H14, ZC3H18, ZC3H7A, ZER1, ZFHX3, ZFHX4, ZFP62, ZMPSTE24, ZMYM2, ZNF205, ZNF335, ZNF385C, ZNF609, ZNF622, ZNF678, ZNF746, ZNF841, ZSCAN10, ZSCAN12, ZZEF1

Column: pone.0268321.s004.xlsx-Sheet1-Table_S4_List_of_genes_used_in_the_GO_analysis
Caption: pedigrees in this study. The genes used in the GO analysis are listed in **S4 Table**  List of genes used in the GO analysis.(XLSX)  Click here for additional data file
Genes (483): ABCA1, ABCA2, ABCB4, ABCC5, ABCG4, ACSBG1, ADAMTS20, AEBP1, AGAP2, AHCYL2, AKAP6, AKT1, ALK, ALKBH8, ANK1, ANK2, ANK3, ANKHD1, ANKHD1-EIF4EBP3, ANKRD13B, ANKRD27, AP1G1, AP2A2, APBB1IP, APC2, ARHGAP23, ARHGAP26, ARHGAP28, ARHGAP39, ARHGAP44, ARID1B, ARNT2, ASCC3, ASXL1, ASXL3, ATG2A, ATP11A, ATP2B3, ATP9B, ATRN, ATRNL1, BACE2, BAZ2B, BCKDHA, BCR, BEAN1, BLTP2, BRF1, BSN, C10orf67, C2orf81, C6orf52, CACNA1C, CACNA1E, CACNA1G, CACNA1I, CACNB1, CADPS2, CAMK2G, CAMSAP1, CAMTA2, CAPN10, CAPN3, CAPN7, CAPRIN2, CARD10, CBX2, CCAR2, CCNF, CCNT2, CDH11, CDHR4, CDKN1C, CELSR1, CELSR3, CER1, CFAP96, CHN2, CHRNA4, CHST7, CIT, CLASRP, CLIP4, CLMB, CMIP, CNKSR3, CNOT1, CNTN6, COL1A1, COL4A1, COPZ2, CPD, CPEB4, CPS1, CRB1, CRTC1, CRY1, CSMD1, CSMD3, CSNK1G3, CSRNP3, CTNNA2, CTNND2, CTSD, CYTH3, DAAM1, DACH1, DACT2, DAG1, DCTN4, DDHD1, DENND1A, DENND5A, DIAPH1, DICER1, DLGAP1, DLL3, DNAAF9, DNAH6, DNAJC14, DNHD1, DOCK1, DOCK9, DPP6, DSC2, DUSP10, DZIP1, EDEM3, EFCC1, EFTUD2, EIF4G3, EIF5B, ELL2, EML2, ENO1, ENPP1, EPC2, EPHA7, ERBB4, EXOC4, FAM13A, FAM171A1, FAM174C, FAM20C, FAM47E, FANCI, FBRS, FBRSL1, FBXL17, FBXO22, FBXO38, FHOD3, FLII, FMNL2, FMNL3, FN1, FNIP1, FNTA, FOXC1, FOXP2, FRY, FUS, FXR1, FZR1, GABRA1, GAD2, GALNTL6, GAPVD1, GATAD2A, GBF1, GET4, GFRA4, GNB2, GNE, GREB1L, GRM2, GRM8, GRSF1, GTF2A1, GUSB, GZF1, HDAC7, HDC, HEATR5A, HELZ, HIC1, HK1, HMGXB3, HOMER1, HOOK1, HSD11B1, HSDL1, HSP90AA1, HTT, IFI6, INPP5F, INSR, INTS1, INTS4, IPO8, ITPR1, ITPR2, JAKMIP1, JAKMIP2, JARID2, JMJD1C, KAT2A, KAT6A, KCNH7, KCNQ1, KDM4B, KDM5A, KEAP1, KIAA1217, KIF13B, KLHL17, KLHL18, KLHL29, KMT2A, KMT2C, L3MBTL3, LARP1, LARS1, LATS1, LEKR1, LIMK1, LIMK2, LLGL1, LMBR1, LOXHD1, LPIN2, LRBA, LRIF1, LRP1B, LRP5, LRRK1, LRRK2, LYST, MAN2A1, MAOB, MAP1B, MAPK8IP2, MAPK8IP3, MARVELD3, MAST4, MAU2, MBD1, MBD5, MCHR1, MCM4, MDN1, MED12, MED26, MESP1, MET, MFN1, MGAT5, MON1A, MON2, MOV10, MOV10L1, MROH8, MSH6, MTMR9, MYH10, MYH3, MYO15A, MYO16, MYO1B, MYT1L, NAA15, NACC2, NCOA2, NCOR2, NDST1, NEURL4, NF2, NFATC3, NFKB1, NFKBIE, NHSL1, NNT, NPHP3, NPR2, NRXN1, NUP188, NUP205, ODC1, OPLAH, OSBPL11, PACS2, PARD3, PARP14, PC, PCBP4, PCDH1, PCDHGC3, PCF11, PCLO, PDIA6, PDS5B, PDZRN3, PEAK1, PFKFB4, PHF20, PHF23, PHF3, PHGDH, PHLPP1, PIEZO1, PIK3C2B, PIK3CD, PIP4K2A, PKNOX2, PLEKHA7, PLEKHD1, PLVAP, PLXNA4, PLXNB1, PNCK, PODNL1, POLD1, POLD2, PPP1R9B, PRDM16, PRKCQ, PRRC2C, PRRT4, PSPN, PTCH2, PTK7, PTPRB, PTPRM, PUM2, QSOX2, RAPGEF1, RAPGEF4, RARA, RBM12, RBM20, RBM33, RECQL4, RELA, REN, RET, REV1, REV3L, RFWD3, RFX4, RGS9BP, RIBC2, RILP, RIMS1, RNF123, RNF213, ROCK2, RPS6KA2, RPS6KC1, RTTN, RUFY1, RYR1, RYR2, RYR3, SACS, SAPCD2, SARM1, SBNO2, SCN1A, SDK1, SEC24C, SECISBP2L, SEMA4F, SEPTIN10, SETBP1, SH3KBP1, SHANK1, SHC1, SIGLEC1, SIRT1, SKI, SLC12A4, SLC25A14, SLC35F4, SLC4A5, SLC9A8, SLITRK3, SMARCA1, SMCHD1, SMIM17, SNED1, SOD3, SORBS2, SPAG9, SPTBN1, SRRM2, SRRT, SS18L1, SSC5D, STAB1, STAM2, STARD9, STIM2, SUCO, SYNE1, SYNJ2, TARS2, TBC1D9, TCF12, TECTA, TENM2, TFAP2D, THBS3, TJP1, TLCD2, TLN1, TM9SF1, TMEM129, TMEM131, TMEM132B, TMEM178B, TMEM232, TMEM235, TMEM245, TMTC4, TNKS, TNKS2, TNRC18, TNXB, TPBGL, TPRN, TRAF7, TREX1, TRIM33, TRIM56, TRPC4AP, TSPYL5, TTBK1, TTC17, TTC28, TUSC1, UBE4A, UBE4B, UBQLN1, UNC13A, USP19, USP33, VAV2, VPS13A, VPS13D, VPS18, VPS26B, VSX1, VWA5B1, VWDE, WDR33, WDR6, WNK2, WNT7B, WWP2, YDJC, YLPM1, ZBED6, ZBTB47, ZC3H14, ZC3H18, ZC3H7A, ZER1, ZFHX3, ZFHX4, ZFP62, ZMPSTE24, ZMYM2, ZNF205, ZNF335, ZNF385C, ZNF609, ZNF622, ZNF678, ZNF746, ZNF841, ZSCAN10, ZSCAN12, ZZEF1

Column: pone.0268321.s004.xlsx-Sheet1-Unnamed_1
Caption: pedigrees in this study. The genes used in the GO analysis are listed in **S4 Table**  List of genes used in the GO analysis.(XLSX)  Click here for additional data file
Genes (189): ABCA1, ABCC5, AHCYL2, AKT1, ANK1, ANKRD27, ARHGAP28, ARNT2, ATP2B3, ATRN, BACE2, BAZ2B, BRF1, BSN, CACNA1C, CACNA1E, CACNA1G, CACNB1, CADPS2, CAMSAP1, CAMTA2, CAPN10, CARD10, CBX2, CCAR2, CDHR4, CELSR1, CELSR3, CER1, CFAP96, CHRNA4, CLIP4, CNTN6, CPS1, CRB1, CRTC1, CRY1, CSMD1, CSMD3, CTNNA2, CYTH3, DAG1, DIAPH1, DLL3, DNAAF9, DOCK1, EFCC1, EIF4G3, EIF5B, EPC2, EXOC4, FANCI, FHOD3, FLII, FN1, FNIP1, FOXC1, GABRA1, GAD2, GATAD2A, GET4, GREB1L, GRM2, HDC, HEATR5A, HELZ, HK1, HOMER1, HSDL1, INPP5F, JARID2, KAT6A, KCNQ1, KDM4B, KDM5A, KEAP1, KIAA1217, KIF13B, KLHL29, LARP1, LATS1, LIMK1, LMBR1, LOXHD1, LRBA, LRP1B, LRRK2, MAOB, MAPK8IP2, MBD1, MDN1, MET, MFN1, MON1A, MON2, MROH8, MSH6, MYO15A, MYT1L, NACC2, NCOA2, NCOR2, NDST1, NF2, NFKB1, NNT, NUP205, ODC1, OPLAH, PACS2, PCDH1, PCF11, PCLO, PDS5B, PDZRN3, PEAK1, PHF20, PHLPP1, PIEZO1, PLEKHA7, PLVAP, PODNL1, PPP1R9B, PSPN, PTCH2, RAPGEF4, RARA, RECQL4, REN, RET, REV1, RFWD3, RNF123, ROCK2, RPS6KC1, RYR1, RYR2, SAPCD2, SDK1, SETBP1, SHC1, SIGLEC1, SIRT1, SLC25A14, SLC35F4, SLC9A8, SMCHD1, SMIM17, SOD3, SPTBN1, TCF12, TECTA, TENM2, TJP1, TLCD2, TMEM178B, TMEM232, TMEM245, TMTC4, TNKS, TNRC18, TPBGL, TPRN, TRAF7, TRIM33, TRPC4AP, UBE4A, UBE4B, UBQLN1, USP19, VPS13A, VPS18, VWA5B1, VWDE, WDR33, WDR6, WNK2, ZBED6, ZBTB47, ZC3H18, ZC3H7A, ZFP62, ZMYM2, ZNF335, ZNF609, ZNF622, ZNF746, ZSCAN12, ZZEF1
